Paper: PMC10881158 (part 3 of 6)
Gene lists read by software from the paper's tables and supplementary files (Rummagene). Names were converted to human gene symbols, whatever the organism studied; row order is not kept.

Column: mbc-35-ar15-s006.xls-Control-Symbol
Genes (1852): ABCA2, ABCA3, ABCA5, ABCB9, ABCC10, ABRAXAS1, ABRAXAS2, ABTB1, ABTB2, ABTB3, ACP2, ACP3, ACP5, ADA, ADA2, ADAM8, ADRB2, ADRM1, AGA, AHNAK, AIRE, AKT1, AKT2, AKT3, AKTIP, ALDOB, ALG13, AMBRA1, AMFR, ANAPC1, ANAPC10, ANAPC11, ANAPC13, ANAPC15, ANAPC16, ANAPC2, ANAPC4, ANAPC5, ANAPC7, ANK3, ANKFY1, ANKIB1, ANKRD13A, ANKRD13B, ANKRD27, ANKUB1, ANPEP, ANXA11, AP1B1, AP1G1, AP1G2, AP1M1, AP1M2, AP1S1, AP1S2, AP1S3, AP3B1, AP3B2, AP3D1, AP3M1, AP3M2, AP3S1, AP3S2, AP4B1, AP4E1, AP4M1, AP4S1, AP5Z1, APOL1, AQP2, AREL1, ARF1, ARIH1, ARIH2, ARK2C, ARL8A, ARL8B, ARMC5, ARMC8, ARNT, ARRB1, ARSA, ARSB, ARSD, ARSG, ASAH1, ASB1, ASB10, ASB11, ASB12, ASB13, ASB14, ASB15, ASB16, ASB17, ASB18, ASB2, ASB3, ASB4, ASB5, ASB6, ASB7, ASB8, ASB9, ASS1, ATF4, ATF6, ATG10, ATG12, ATG13, ATG14, ATG16L1, ATG16L2, ATG2A, ATG2B, ATG3, ATG4A, ATG4B, ATG4C, ATG4D, ATG5, ATG7, ATG9A, ATG9B, ATIC, ATP11A, ATP11C, ATP13A2, ATP5F1B, ATP6AP1, ATP6V0A1, ATP6V0A2, ATP6V0A4, ATP6V0B, ATP6V0C, ATP6V0D1, ATP6V0D2, ATP6V1A, ATP6V1B1, ATP6V1B2, ATP6V1C1, ATP6V1C2, ATP6V1D, ATP6V1E1, ATP6V1F, ATP6V1G1, ATP6V1H, ATRX, ATXN3, ATXN3L, AUP1, AZU1, BABAM2, BACH1, BACH2, BAG1, BAG3, BAG6, BAHD1, BAK1, BAP1, BARD1, BAX, BAZ1A, BAZ1B, BAZ2B, BCL10, BCL2, BCL2L1, BCL6, BCL6B, BECN1, BFAR, BID, BIN1, BIRC2, BIRC3, BIRC5, BIRC6, BIRC7, BLOC1S1, BLTP3A, BMI1, BNIP1, BNIP3, BNIP3L, BORCS5, BRAP, BRCA1, BRCC3, BRPF1, BRPF3, BRSK1, BRSK2, BTBD1, BTBD10, BTBD16, BTBD17, BTBD18, BTBD2, BTBD3, BTBD6, BTBD7, BTBD8, BTBD9, BTD, BTRC, C2, CACUL1, CALCOCO1, CALCOCO2, CALCRL, CALML3, CAMK1, CAMK1D, CAMK1G, CAMK2A, CAMK2B, CAMK2D, CAMK2G, CAMKK2, CAND1, CAND2, CANX, CAPN1, CAPN10, CAPN2, CAPNS1, CASP1, CASP3, CASP4, CASP8, CAT, CBL, CBLB, CBLC, CBLL1, CBLL2, CBX4, CCIN, CCKAR, CCL18, CCL2, CCL20, CCNB1IP1, CCNF, CCR2, CCZ1, CCZ1B, CD164, CD1B, CD1D, CD1E, CD300C, CD46, CD63, CD68, CD74, CDC16, CDC20, CDC23, CDC26, CDC27, CDC34, CDCA3, CDKN1A, CDKN1B, CDKN2A, CFLAR, CGRRF1, CHD4, CHD5, CHFR, CHID1, CHIT1, CHMP2B, CHMP3, CHMP4B, CISH, CLCN5, CLCN6, CLCN7, CLN3, CLN5, CLTA, CLTB, CLTC, CLTCL1, CLU, CNOT4, COA7, COL6A1, COMMD1, COMMD10, COMMD2, COMMD3, COMMD3-BMI1, COMMD4, COMMD5, COMMD6, COMMD7, COMMD8, COMMD9, COP1, COPS5, COPS6, CP, CPQ, CPSF1, CPVL, CRBN, CREG1, CRHBP, CRY1, CST3, CST7, CTBS, CTNS, CTRB1, CTSA, CTSB, CTSC, CTSD, CTSE, CTSF, CTSG, CTSH, CTSK, CTSL, CTSO, CTSS, CTSV, CTSW, CTSZ, CUBN, CUEDC2, CUL1, CUL2, CUL3, CUL4A, CUL4B, CUL5, CUL7, CUL9, CX3CL1, CXCR2, CXCR4, CXXC1, CYB561A3, CYLD, DAGLB, DAPK1, DAPK2, DCAF1, DCAF10, DCAF11, DCAF12, DCAF13, DCAF15, DCAF16, DCAF17, DCAF4, DCAF5, DCAF6, DCAF7, DCAF8, DCLK1, DCLK2, DCST1, DCUN1D1, DCUN1D2, DCUN1D3, DCUN1D4, DCUN1D5, DDB1, DDB2, DDI1, DDI2, DDIT3, DEF8, DEPDC5, DIRAS3, DLC1, DNAJB1, DNAJB9, DNAJC13, DNAJC5, DNAJC6, DNASE1, DNASE2, DNASE2B, DNM2, DOC2A, DPF1, DPF2, DPF3, DPP4, DPP7, DRAM1, DRAM2, DTL, DTX1, DTX2, DTX3, DTX3L, DTX4, DZIP3, E4F1, ECE1, ECPAS, ECT2L, EDEM1, EEA1, EEF2, EEF2K, EGF, EGFR, EIF2AK2, EIF2AK3, EIF2S1, EIF3F, EIF3H, EIF4EBP1, EIF4G1, EIF5A, ELANE, ELOA, ELOB, ELOC, ENC1, ENPEP, ENPP1, ENTPD4, EPDR1, EPS15, ERBB2, ERCC8, ERN1, ERO1A, EVA1A, FADD, FAF1, FAF2, FAM20C, FAM9B, FAN1, FANCL, FAS, FASLG, FAU, FBH1, FBXL12, FBXL13, FBXL14, FBXL15, FBXL16, FBXL17, FBXL18, FBXL19, FBXL2, FBXL20, FBXL22, FBXL3, FBXL4, FBXL5, FBXL6, FBXL7, FBXL8, FBXO10, FBXO11, FBXO15, FBXO16, FBXO17, FBXO2, FBXO21, FBXO22, FBXO24, FBXO25, FBXO27, FBXO28, FBXO3, FBXO30, FBXO31, FBXO32, FBXO33, FBXO34, FBXO36, FBXO38, FBXO39, FBXO4, FBXO40, FBXO41, FBXO42, FBXO43, FBXO44, FBXO45, FBXO46, FBXO47, FBXO48, FBXO5, FBXO6, FBXO7, FBXO8, FBXO9, FBXW10, FBXW11, FBXW12, FBXW2, FBXW4, FBXW5, FBXW7, FBXW8, FBXW9, FEM1A, FEM1B, FEM1C, FGB, FGFR3, FKBP1A, FKBP1B, FKBP1C, FLCN, FLOT1, FLOT2, FNBP1, FNIP1, FNIP2, FOS, FOXO1, FOXO3, FSD1L, FTH1, FUCA1, FUCA2, FYCO1, FZR1, G2E3, GAA, GABARAP, GABARAPL1, GABARAPL2, GALC, GALNS, GAN, GAPDH, GBA1, GC, GDAP2, GGA1, GGA2, GGA3, GGH, GIMAP5, GJA1, GLA, GLB1, GM2A, GMCL1, GNA11, GNAI1, GNAI2, GNAI3, GNAQ, GNB1, GNB2, GNB4, GNPTAB, GNPTG, GNS, GOPC, GOT1, GPC3, GPLD1, GPR137, GPR137B, GPR143, GPR155, GPR75-ASB3, GRID1, GRID2, GRN, GTF2H2, GTF2H2C, GUSB, GZF1, HACE1, HARBI1, HAUS7, HCK, HDAC1, HDAC6, HECTD1, HECTD2, HECTD3, HECTD4, HECW1, HECW2, HERC1, HERC2, HERC3, HERC4, HERC5, HERC6, HERPUD1, HERPUD2, HEXA, HEXB, HGS, HGSNAT, HIC1, HIC2, HIF1A, HLA-DMA, HLA-DMB, HLA-DOA, HLA-DOB, HLA-DPA1, HLA-DPB1, HLA-DQA1, HLA-DQA2, HLA-DQB1, HLA-DQB2, HLA-DRA, HLA-DRB1, HLA-DRB5, HLTF, HPS1, HPS4, HPSE, HR, HRC, HSP90AB1, HSPA5, HSPA8, HSPB8, HUWE1, HYAL1, HYAL2, HYAL3, IBTK, IDS, IDUA, IFI30, IFITM3, IFNG, IGF2R, IKBKB, IKBKE, IKBKG, IL24, IL4I1, INTS12, IRF2BP1, IRF2BPL, IRGM, ISL1, ITCH, ITFG2, ITGA3, ITGA6, ITGB1, ITGB4, ITM2C, ITPR1, IVNS1ABP, JADE1, JADE2, JADE3, JOSD1, JOSD2, KAT6A, KBTBD11, KBTBD12, KBTBD13, KBTBD2, KBTBD3, KBTBD4, KBTBD6, KBTBD7, KBTBD8, KCMF1, KCNA1, KCNA10, KCNA2, KCNA3, KCNA4, KCNA5, KCNA6, KCNA7, KCNB1, KCNB2, KCNC1, KCNC2, KCNC3, KCNC4, KCND1, KCND2, KCND3, KCNE1, KCNE2, KCNF1, KCNG1, KCNG2, KCNG3, KCNG4, KCNRG, KCNS1, KCNS2, KCNS3, KCNV1, KCNV2, KCTD1, KCTD10, KCTD11, KCTD12, KCTD13, KCTD14, KCTD15, KCTD16, KCTD17, KCTD18, KCTD19, KCTD2, KCTD20, KCTD21, KCTD3, KCTD4, KCTD5, KCTD6, KCTD7, KCTD8, KCTD9, KDM1B, KDM2A, KDM2B, KDM5B, KDM5C, KDM5D, KDM7A, KEAP1, KIAA1586, KIF15, KIF2A, KIF5B, KLHL1, KLHL10, KLHL11, KLHL12, KLHL13, KLHL14, KLHL15, KLHL17, KLHL18, KLHL2, KLHL20, KLHL21, KLHL22, KLHL23, KLHL24, KLHL25, KLHL26, KLHL27, KLHL28, KLHL29, KLHL3, KLHL30, KLHL31, KLHL32, KLHL33, KLHL34, KLHL35, KLHL36, KLHL38, KLHL4, KLHL40, KLHL41, KLHL42, KLHL5, KLHL6, KLHL7, KLHL8, KLHL9, KMT2B, KMT2C, KMT2D, KPTN, KRTAP5-9, LAMP1, LAMP2, LAMP3, LAMTOR1, LAMTOR2, LAMTOR3, LAMTOR4, LAMTOR5, LAPTM4A, LAPTM4B, LAPTM5, LDLR, LGALS3BP, LGMN, LGR6, LHCGR, LIPA, LITAF, LMBRD1, LMO7, LMTK3, LNPEP, LNX1, LNX2, LONRF1, LONRF2, LONRF3, LPL, LPXN, LRBA, LRP1, LRP2, LRR1, LRRC41, LRSAM1, LTF, LTN1, LZTR1, M6PR, MAEA, MAN2B1, MAN2B2, MANBA, MANF, MAP1LC3A, MAP1LC3B, MAP1LC3B2, MAP1LC3C, MAP2K7, MAP3K1, MAPK1, MAPK3, MAPK8, MAPK8IP1, MAPK9, MARCHF1, MARCHF10, MARCHF11, MARCHF2, MARCHF3, MARCHF4, MARCHF5, MARCHF6, MARCHF7, MARCHF8, MARCHF9, MARK1, MARK2, MARK3, MARK4, MBTPS2, MCOLN1, MCOLN2, MCOLN3, MDM2, MDM4, MEAK7, MED8, MEFV, MEX3A, MEX3B, MEX3C, MEX3D, MFSD1, MFSD12, MFSD8, MGRN1, MIB1, MIB2, MID1, MID2, MINDY1, MINDY2, MINDY3, MINDY4, MINDY4B, MIOS, MKRN1, MKRN2, MKRN3, MLC1, MLLT10, MLLT6, MLST8, MMD, MMP13, MNAT1, MON1B, MPND, MPO, MSL2, MTF2, MTMR14, MTMR8, MTOR, MUC6, MUL1, MYC, MYCBP2, MYH1, MYH13, MYL11, MYLIP, MYNN, MYO18A, MYO7A, MYSM1, NAAA, NACC1, NACC2, NAE1, NAF1, NAGA, NAGLU, NAGPA, NAMPT, NAPA, NAPG, NAPSA, NBR1, NCCRP1, NCKAP1, NCSTN, NDFIP1, NDFIP2, NDUFA3, NDUFC2-KCTD14, NEDD4, NEDD4L, NEMF, NEU1, NEU4, NEURL1, NEURL1B, NEURL2, NEURL4, NFE2L2, NFKB1, NFX1, NFXL1, NHLRC1, NKX2-3, NLRC4, NLRC5, NOAZFP, NOS1, NOSIP, NPC1, NPC2, NPLOC4, NPPA, NPRL2, NPRL3, NRG1, NRG2, NRG3, NSD1, NSD2, NSD3, NSF, NSFL1C, NSMCE1, NSMCE2, NSMCE3, NUAK1, NUAK2, NUP62, OBI1, OCA2, OIT3, OPTN, OR8B8, OSTM1, OTUB1, OTUB2, OTUD1, OTUD3, OTUD4, OTUD5, OTUD6A, OTUD6B, OTUD7A, OTUD7B, OTULIN, OTULINL, P2RX4, P2RY2, P4HB, PAAF1, PAN2, PARP1, PARP11, PATZ1, PAX2, PCGF1, PCGF2, PCGF3, PCGF5, PCGF6, PCSK9, PCYOX1, PDC, PDGFRB, PDIA3, PDZRN3, PDZRN4, PEA15, PEBP4, PEDS1, PEDS1-UBE2V1, PELI1, PELI2, PELI3, PELP1, PEX10, PEX12, PEX14, PEX2, PEX3, PF4, PGAP6, PHF1, PHF10, PHF11, PHF12, PHF13, PHF14, PHF19, PHF2, PHF20, PHF20L1, PHF21A, PHF21B, PHF23, PHF3, PHF5A, PHF6, PHF7, PHF8, PHLDB2, PHRF1, PI4K2A, PIAS1, PIAS2, PIAS3, PIAS4, PIK3C3, PIK3R4, PIKFYVE, PINK1, PIP4P1, PIP4P2, PJA1, PJA2, PLA2G15, PLA2G4E, PLA2G4F, PLAA, PLB1, PLBD1, PLBD2, PLD1, PLD3, PLEKHF1, PLK3, PLK4, PLOD1, PML, PNCK, PNPLA7, POLH, POLI, POLK, POMP, PON2, PPIL2, PPP1R11, PPP1R15A, PPT1, PPT2, PRCP, PRDX6, PRF1, PRICKLE1, PRICKLE2, PRICKLE3, PRICKLE4, PRKAA1, PRKAA2, PRKAB1, PRKAR1A, PRKCD, PRKCQ, PRKN, PRPF19, PRPF8, PRSS16, PRTN3, PSAP, PSAPL1, PSEN1, PSEN2, PSMA1, PSMA2, PSMA3, PSMA4, PSMA5, PSMA6, PSMA7, PSMA8, PSMB1, PSMB10, PSMB11, PSMB2, PSMB3, PSMB4, PSMB5, PSMB6, PSMB7, PSMB8, PSMB9, PSMC1, PSMC2, PSMC3, PSMC3IP, PSMC4, PSMC5, PSMC6, PSMD1, PSMD10, PSMD11, PSMD12, PSMD13, PSMD14, PSMD2, PSMD3, PSMD4, PSMD5, PSMD6, PSMD7, PSMD8, PSMD9, PSME1, PSME2, PSME3, PSME4, PSMF1, PSMG1, PSMG2, PSMG3, PSMG4, PTEN, PTGDS, PTK6, RAB11A, RAB14, RAB1A, RAB24, RAB27A, RAB2A, RAB33B, RAB40A, RAB40AL, RAB40B, RAB40C, RAB5A, RAB5C, RAB7A, RAB9A, RAB9B, RABGEF1, RAC1, RAC3, RACK1, RAD18, RAD23A, RAD23B, RAF1, RAG1, RAMP2, RAMP3, RANBP2, RAPSN, RB1, RB1CC1, RBBP6, RBCK1, RBX1, RC3H1, RC3H2, RCBTB1, RCBTB2, RCHY1, RDH14, RELA, REV1, RFFL, RFPL1, RFPL2, RFPL3, RFPL4A, RFPL4AL1, RFPL4B, RFWD3, RGS19, RHBDD1, RHEB, RHOBTB1, RHOBTB2, RHOBTB3, RILP, RING1, RLIM, RMND5A, RMND5B, RNASE1, RNASE2, RNASE6, RNASET2, RNF10, RNF103, RNF11, RNF111, RNF112, RNF113A, RNF113B, RNF114, RNF115, RNF121, RNF122, RNF123, RNF125, RNF126, RNF128, RNF13, RNF130, RNF133, RNF135, RNF138, RNF139, RNF14, RNF141, RNF144A, RNF144B, RNF145, RNF146, RNF148, RNF149, RNF150, RNF151, RNF152, RNF157, RNF166, RNF167, RNF168, RNF169, RNF17, RNF170, RNF175, RNF180, RNF181, RNF182, RNF183, RNF185, RNF186, RNF187, RNF19A, RNF19B, RNF2, RNF20, RNF207, RNF208, RNF212, RNF213, RNF214, RNF215, RNF216, RNF217, RNF220, RNF222, RNF223, RNF224, RNF24, RNF25, RNF26, RNF31, RNF32, RNF34, RNF38, RNF39, RNF4, RNF40, RNF41, RNF43, RNF44, RNF5, RNF6, RNF7, RNF8, RNFT1, RNFT2, ROCK1, RPS27A, RPS6KB1, RPS6KB2, RPTOR, RRAGA, RRAGB, RRAGC, RRAGD, RSF1, RSPRY1, RTEL1, RUBCN, RUBCNL, RUFY1, SAE1, SAR1A, SARS2, SCAF11, SCARB1, SCARB2, SCEL, SCPEP1, SENP2, SERINC2, SERPINA1, SESN2, SF3B3, SFTPB, SFTPD, SGK1, SGK2, SGK3, SGSH, SH3GL2, SH3GLB1, SH3KBP1, SH3RF1, SH3RF2, SH3RF3, SHARPIN, SHKBP1, SHPRH, SIAE, SIAH1, SIAH2, SIDT2, SIK1, SIK2, SIRT1, SIRT2, SKP1, SKP2, SLC11A1, SLC11A2, SLC12A4, SLC15A1, SLC15A3, SLC15A4, SLC17A5, SLC26A11, SLC29A3, SLC2A13, SLC2A8, SLC30A2, SLC31A1, SLC35F6, SLC36A1, SLC37A3, SLC38A9, SLC39A4, SLC44A2, SLC48A1, SLC49A4, SLC66A1, SLX4, SMCR8, SMPD1, SMPD4, SMPDL3A, SMURF1, SMURF2, SNAP23, SNAPIN, SNRK, SNX16, SOCS1, SOCS2, SOCS3, SOCS4, SOCS5, SOCS6, SOCS7, SORT1, SPACA3, SPG11, SPHK1, SPHK2, SPNS1, SPOP, SPOPL, SPPL2A, SPRTN, SPSB1, SPSB2, SPSB3, SPSB4, SQSTM1, SRC, SRGN, ST13, STAM, STAM2, STAMBP, STAMBPL1, STARD3, STARD3NL, STK11, STK11IP, STK33, STK36, STS, STUB1, STX17, STX3, STX7, STX8, STXBP2, SULT1C2, SUMF1, SUPT20H, SYT7, SYTL3, SYTL4, SYVN1, SZT2, TAB2, TAB3, TAX1BP1, TBK1, TCAF1, TCAF2, TCIRG1, TESK2, TFE3, TFEB, THBS1, THOC5, TIAL1, TLR3, TLR7, TLR9, TM9SF1, TMBIM1, TMEM106B, TMEM127, TMEM129, TMEM175, TMEM192, TMEM63A, TMEM74, TMEM9, TMEM92, TMEM97, TMUB1, TMUB2, TNFAIP1, TNFAIP3, TNFRSF25, TNFSF10, TNIP1, TNIP2, TNIP3, TOM1, TOM1L1, TOPORS, TP53, TP53INP2, TP63, TP73, TPCN1, TPCN2, TPP1, TPR, TRAF2, TRAF3, TRAF3IP2, TRAF4, TRAF5, TRAF6, TRAF7, TRAIP, TRIM10, TRIM11, TRIM13, TRIM14, TRIM15, TRIM16, TRIM17, TRIM2, TRIM21, TRIM22, TRIM23, TRIM24, TRIM25, TRIM26, TRIM27, TRIM28, TRIM29, TRIM3, TRIM31, TRIM32, TRIM33, TRIM34, TRIM35, TRIM36, TRIM37, TRIM38, TRIM39, TRIM39-RPP21, TRIM4, TRIM40, TRIM41, TRIM42, TRIM43, TRIM45, TRIM46, TRIM47, TRIM48, TRIM49, TRIM49B, TRIM49C, TRIM5, TRIM50, TRIM51, TRIM52, TRIM54, TRIM55, TRIM56, TRIM58, TRIM59, TRIM6, TRIM6-TRIM34, TRIM60, TRIM61, TRIM62, TRIM63, TRIM64B, TRIM64C, TRIM65, TRIM67, TRIM68, TRIM69, TRIM7, TRIM71, TRIM72, TRIM73, TRIM74, TRIM77, TRIM8, TRIM9, TRIML1, TRIML2, TRIP10, TRIP12, TRPC4AP, TSC1, TSC2, TSG101, TSPAN1, TSPAN8, TTC3, TULP4, TUSC1, TXNDC5, TYR, UBA1, UBA2, UBA3, UBA5, UBA52, UBA6, UBA7, UBAC1, UBAC2, UBAP1, UBAP2, UBE2A, UBE2B, UBE2C, UBE2D1, UBE2D2, UBE2D3, UBE2D4, UBE2E1, UBE2E2, UBE2E3, UBE2F, UBE2G1, UBE2G2, UBE2H, UBE2I, UBE2J1, UBE2J2, UBE2K, UBE2L3, UBE2L6, UBE2M, UBE2N, UBE2NL, UBE2O, UBE2Q1, UBE2Q2, UBE2QL1, UBE2R2, UBE2S, UBE2T, UBE2U, UBE2V1, UBE2V2, UBE2W, UBE2Z, UBE3A, UBE3B, UBE3C, UBE3D, UBE4A, UBE4B, UBFD1, UBL3, UBL4A, UBL5, UBLCP1, UBOX5, UBQLN1, UBQLN2, UBR1, UBR2, UBR3, UBR4, UBR5, UBR7, UBTD1, UBTD2, UBXN1, UBXN11, UBXN2A, UBXN2B, UBXN7, UCHL1, UCHL3, UCHL5, UCK2, UEVLD, UFC1, UFD1, UFL1, UHRF2, UIMC1, ULK1, ULK2, ULK3, UNC13D, UNC93B1, UNK, UNKL, USP1, USP10, USP11, USP12, USP13, USP14, USP15, USP16, USP17L10, USP17L11, USP17L13, USP17L15, USP17L17, USP17L18, USP17L19, USP17L2, USP17L20, USP17L21, USP17L23, USP17L29, USP17L5, USP18, USP19, USP2, USP20, USP21, USP22, USP24, USP25, USP26, USP27X, USP28, USP29, USP3, USP30, USP31, USP32, USP33, USP34, USP35, USP36, USP37, USP38, USP39, USP4, USP40, USP42, USP43, USP44, USP45, USP46, USP47, USP48, USP49, USP5, USP50, USP51, USP53, USP54, USP6, USP7, USP8, USP9X, USP9Y, USPL1, UVRAG, VAMP3, VAMP4, VAMP7, VAMP8, VASN, VCP, VCPIP1, VEGFA, VGLL2, VHL, VMA21, VMA22, VMP1, VPS11, VPS16, VPS18, VPS28, VPS33A, VPS33B, VPS35, VPS36, VPS39, VPS41, VPS4B, VPS8, WDFY3, WDR11, WDR24, WDR41, WDR45, WDR45B, WDR48, WDR59, WDSUB1, WDTC1, WIPI1, WIPI2, WRNIP1, WSB1, WSB2, WWP1, WWP2, XIAP, YOD1, ZBED1, ZBTB1, ZBTB10, ZBTB11, ZBTB12, ZBTB16, ZBTB17, ZBTB18, ZBTB2, ZBTB20, ZBTB21, ZBTB22, ZBTB24, ZBTB25, ZBTB26, ZBTB3, ZBTB32, ZBTB33, ZBTB34, ZBTB35, ZBTB37, ZBTB38, ZBTB39, ZBTB4, ZBTB40, ZBTB41, ZBTB42, ZBTB43, ZBTB44, ZBTB45, ZBTB46, ZBTB47, ZBTB48, ZBTB49, ZBTB5, ZBTB6, ZBTB7A, ZBTB7B, ZBTB7C, ZBTB8A, ZBTB9, ZC3HC1, ZFAND3, ZFAND4, ZFAND5, ZFAND6, ZFP91, ZFPL1, ZFTRAF1, ZFYVE1, ZFYVE19, ZFYVE26, ZMIZ1, ZMIZ2, ZMYND11, ZNF185, ZNF280B, ZNF451, ZNF547, ZNF592, ZNF598, ZNRF1, ZNRF2, ZNRF3, ZNRF4, ZRANB1, ZSWIM2, ZUP1

Column: mbc-35-ar15-s006.xls-RNF5-KO-GeneID
Genes (1842): ABCA2, ABCA3, ABCA5, ABCB9, ABCC10, ABRAXAS1, ABRAXAS2, ABTB1, ABTB2, ABTB3, ACP2, ACP3, ACP5, ADA, ADA2, ADAM8, ADRB2, ADRM1, AGA, AHNAK, AIRE, AKT1, AKT2, AKT3, AKTIP, ALDOB, ALG13, AMBRA1, AMFR, ANAPC1, ANAPC10, ANAPC11, ANAPC13, ANAPC15, ANAPC16, ANAPC2, ANAPC4, ANAPC5, ANAPC7, ANK3, ANKFY1, ANKIB1, ANKRD13A, ANKRD13B, ANKRD27, ANKUB1, ANPEP, ANXA11, AP1B1, AP1G1, AP1G2, AP1M1, AP1M2, AP1S1, AP1S2, AP1S3, AP3B1, AP3B2, AP3D1, AP3M1, AP3M2, AP3S1, AP3S2, AP4B1, AP4E1, AP4M1, AP4S1, AP5Z1, APOL1, AQP2, AREL1, ARF1, ARIH1, ARIH2, ARK2C, ARL8A, ARL8B, ARMC5, ARMC8, ARNT, ARRB1, ARSA, ARSB, ARSD, ARSG, ARSJ, ASAH1, ASB1, ASB10, ASB11, ASB12, ASB13, ASB14, ASB15, ASB16, ASB17, ASB18, ASB2, ASB4, ASB5, ASB6, ASB7, ASB8, ASB9, ASS1, ATF4, ATF6, ATG10, ATG101, ATG12, ATG13, ATG14, ATG16L1, ATG16L2, ATG2A, ATG2B, ATG3, ATG4A, ATG4B, ATG4C, ATG4D, ATG5, ATG7, ATG9A, ATG9B, ATIC, ATP11A, ATP11C, ATP13A2, ATP5F1B, ATP6AP1, ATP6V0A1, ATP6V0A2, ATP6V0A4, ATP6V0B, ATP6V0C, ATP6V0D1, ATP6V0D2, ATP6V1A, ATP6V1B1, ATP6V1B2, ATP6V1C1, ATP6V1C2, ATP6V1D, ATP6V1E1, ATP6V1F, ATP6V1G1, ATP6V1H, ATRX, ATXN3, ATXN3L, AUP1, AZU1, BABAM2, BACH1, BACH2, BAG1, BAG3, BAG6, BAHD1, BAK1, BAP1, BARD1, BAX, BAZ1A, BAZ1B, BAZ2B, BCL10, BCL2, BCL2L1, BCL6, BCL6B, BECN1, BFAR, BID, BIN1, BIRC2, BIRC3, BIRC5, BIRC6, BIRC7, BLOC1S1, BLTP3A, BMI1, BNIP1, BNIP3, BNIP3L, BORCS5, BORCS6, BORCS7, BRAP, BRCA1, BRCC3, BRPF1, BRPF3, BRSK1, BRSK2, BTBD1, BTBD10, BTBD16, BTBD17, BTBD18, BTBD2, BTBD3, BTBD6, BTBD7, BTBD8, BTBD9, BTD, BTRC, C10orf90, C2, CACUL1, CALCOCO1, CALCOCO2, CALCRL, CALML3, CAMK1, CAMK1D, CAMK1G, CAMK2A, CAMK2B, CAMK2D, CAMK2G, CAMKK2, CAND1, CAND2, CANX, CAPN1, CAPN10, CAPN2, CAPNS1, CASP1, CASP3, CASP4, CASP8, CAT, CBL, CBLB, CBLC, CBLL1, CBLL2, CBX4, CCIN, CCKAR, CCL2, CCL20, CCNB1IP1, CCNF, CCR2, CCZ1, CCZ1B, CD164, CD1B, CD1D, CD1E, CD300C, CD46, CD63, CD68, CD74, CDC16, CDC20, CDC23, CDC26, CDC27, CDC34, CDCA3, CDKN1A, CDKN1B, CDKN2A, CFLAR, CGRRF1, CHD4, CHD5, CHFR, CHID1, CHIT1, CHMP2B, CHMP3, CHMP4B, CISH, CLCN5, CLCN6, CLCN7, CLN5, CLTA, CLTB, CLTC, CLTCL1, CLU, CNOT4, COA7, COL6A1, COMMD1, COMMD10, COMMD2, COMMD3, COMMD3-BMI1, COMMD4, COMMD5, COMMD6, COMMD7, COMMD8, COMMD9, COP1, COPS5, COPS6, CP, CPQ, CPSF1, CPVL, CRBN, CREG1, CRHBP, CRY1, CST3, CST7, CTBS, CTNS, CTRB1, CTRB2, CTSA, CTSB, CTSC, CTSD, CTSE, CTSF, CTSG, CTSH, CTSK, CTSL, CTSO, CTSS, CTSV, CTSW, CTSZ, CUBN, CUEDC2, CUL1, CUL2, CUL3, CUL4A, CUL4B, CUL5, CUL7, CUL9, CX3CL1, CXCR2, CXCR4, CXXC1, CYB561A3, CYLD, DAGLB, DAPK1, DAPK2, DCAF1, DCAF10, DCAF11, DCAF12, DCAF13, DCAF15, DCAF16, DCAF17, DCAF4, DCAF5, DCAF6, DCAF7, DCAF8, DCLK1, DCLK2, DCST1, DCUN1D1, DCUN1D2, DCUN1D3, DCUN1D4, DCUN1D5, DDB1, DDB2, DDI1, DDI2, DDIT3, DEF8, DEPDC5, DIRAS3, DLC1, DNAJB1, DNAJB9, DNAJC13, DNAJC5, DNAJC6, DNASE1, DNASE2, DNASE2B, DNM2, DOC2A, DPF1, DPF2, DPF3, DPP4, DPP7, DRAM1, DRAM2, DTL, DTX1, DTX2, DTX3, DTX3L, DTX4, DZIP3, E4F1, ECE1, ECPAS, ECT2L, EDEM1, EEA1, EEF2, EEF2K, EGF, EGFR, EIF2AK2, EIF2AK3, EIF2S1, EIF3F, EIF3H, EIF4EBP1, EIF4G1, EIF5A, ELANE, ELOA, ELOB, ELOC, ENC1, ENPEP, ENPP1, ENTPD4, EPDR1, EPS15, ERBB2, ERCC8, ERN1, ERO1A, EVA1A, FADD, FAF1, FAF2, FAM20C, FAM9B, FAN1, FANCL, FAS, FASLG, FAU, FBH1, FBXL12, FBXL13, FBXL14, FBXL15, FBXL16, FBXL17, FBXL18, FBXL19, FBXL2, FBXL20, FBXL22, FBXL3, FBXL4, FBXL5, FBXL6, FBXL7, FBXL8, FBXO10, FBXO11, FBXO15, FBXO16, FBXO17, FBXO2, FBXO21, FBXO22, FBXO24, FBXO25, FBXO27, FBXO28, FBXO3, FBXO30, FBXO31, FBXO32, FBXO33, FBXO34, FBXO36, FBXO38, FBXO39, FBXO4, FBXO40, FBXO41, FBXO42, FBXO43, FBXO44, FBXO45, FBXO46, FBXO47, FBXO48, FBXO5, FBXO6, FBXO7, FBXO8, FBXO9, FBXW10, FBXW11, FBXW12, FBXW2, FBXW4, FBXW5, FBXW7, FBXW8, FBXW9, FEM1A, FEM1B, FEM1C, FGB, FGFR3, FKBP1A, FKBP1B, FKBP1C, FLCN, FLOT1, FLOT2, FNBP1, FNIP1, FNIP2, FOS, FOXO1, FOXO3, FSD1L, FTH1, FUCA1, FUCA2, FYCO1, FZR1, G2E3, GAA, GABARAP, GABARAPL1, GABARAPL2, GALC, GALNS, GAN, GAPDH, GBA1, GC, GDAP2, GGA1, GGA2, GGA3, GGH, GIMAP5, GJA1, GLA, GLB1, GLMP, GM2A, GMCL1, GNA11, GNAI1, GNAI2, GNAI3, GNAQ, GNB1, GNB2, GNB4, GNPTAB, GNPTG, GNS, GOPC, GOT1, GPC3, GPLD1, GPR137, GPR137B, GPR143, GPR155, GRID1, GRID2, GRN, GTF2H2, GTF2H2C, GUSB, GZF1, HACE1, HARBI1, HAUS7, HCK, HDAC1, HDAC6, HECTD1, HECTD2, HECTD3, HECTD4, HECW1, HECW2, HERC1, HERC2, HERC3, HERC4, HERC5, HERC6, HERPUD1, HERPUD2, HEXA, HEXB, HGS, HGSNAT, HIC1, HIC2, HIF1A, HLA-DMA, HLA-DMB, HLA-DOA, HLA-DOB, HLA-DPA1, HLA-DPB1, HLA-DQA1, HLA-DQA2, HLA-DQB1, HLA-DQB2, HLA-DRA, HLA-DRB1, HLA-DRB5, HLTF, HPS1, HPS4, HPSE, HR, HRC, HSP90AB1, HSPA5, HSPA8, HSPB8, HUWE1, HYAL1, HYAL2, HYAL3, IBTK, IDS, IDUA, IFI30, IFITM3, IFNG, IGF2R, IKBKB, IL24, IL4I1, ILRUN, INTS12, IRF2BP1, IRF2BPL, IRGM, ISL1, ITCH, ITFG2, ITGA3, ITGA6, ITGB1, ITGB4, ITM2C, ITPR1, IVNS1ABP, JADE1, JADE2, JADE3, JOSD1, JOSD2, KAT6A, KBTBD11, KBTBD12, KBTBD13, KBTBD2, KBTBD3, KBTBD4, KBTBD6, KBTBD7, KBTBD8, KCMF1, KCNA1, KCNA10, KCNA2, KCNA3, KCNA4, KCNA5, KCNA6, KCNA7, KCNB1, KCNB2, KCNC1, KCNC2, KCNC3, KCNC4, KCND1, KCND2, KCND3, KCNE1, KCNE2, KCNF1, KCNG1, KCNG2, KCNG3, KCNG4, KCNRG, KCNS1, KCNS2, KCNS3, KCNV1, KCNV2, KCTD1, KCTD10, KCTD11, KCTD12, KCTD13, KCTD14, KCTD15, KCTD16, KCTD17, KCTD18, KCTD19, KCTD2, KCTD20, KCTD21, KCTD3, KCTD4, KCTD5, KCTD6, KCTD7, KCTD8, KCTD9, KDM1B, KDM2A, KDM2B, KDM5B, KDM5C, KDM5D, KDM7A, KEAP1, KIAA1586, KICS2, KIF15, KIF2A, KIF5B, KLHL1, KLHL10, KLHL11, KLHL12, KLHL13, KLHL14, KLHL15, KLHL17, KLHL18, KLHL2, KLHL20, KLHL21, KLHL22, KLHL24, KLHL25, KLHL26, KLHL27, KLHL28, KLHL29, KLHL3, KLHL30, KLHL31, KLHL32, KLHL33, KLHL34, KLHL35, KLHL36, KLHL38, KLHL4, KLHL40, KLHL41, KLHL42, KLHL5, KLHL6, KLHL7, KLHL8, KLHL9, KMT2B, KMT2C, KMT2D, KPTN, KRTAP5-9, LAMP1, LAMP2, LAMP3, LAMTOR1, LAMTOR2, LAMTOR3, LAMTOR4, LAMTOR5, LAPTM4A, LAPTM4B, LAPTM5, LDLR, LGALS3BP, LGMN, LGR6, LHCGR, LIPA, LITAF, LMBRD1, LMO7, LMTK3, LNPEP, LNX1, LNX2, LONRF1, LONRF2, LONRF3, LPL, LPXN, LRBA, LRP1, LRP2, LRR1, LRRC41, LRSAM1, LTF, LTN1, LZTR1, M6PR, MAEA, MAN2B1, MAN2B2, MANBA, MANF, MAP1LC3A, MAP1LC3B, MAP1LC3C, MAP2K7, MAP3K1, MAPK1, MAPK3, MAPK8, MAPK8IP1, MAPK9, MARCHF1, MARCHF10, MARCHF11, MARCHF2, MARCHF3, MARCHF4, MARCHF5, MARCHF6, MARCHF7, MARCHF8, MARCHF9, MARK1, MARK2, MARK3, MARK4, MBTPS2, MCOLN1, MCOLN2, MCOLN3, MDM2, MDM4, MEAK7, MED8, MEFV, MEX3A, MEX3B, MEX3C, MEX3D, MFSD1, MFSD12, MFSD8, MGRN1, MIB1, MIB2, MID1, MID2, MINDY1, MINDY2, MINDY3, MINDY4, MINDY4B, MIOS, MKRN1, MKRN2, MKRN3, MLC1, MLLT10, MLST8, MMD, MMP13, MNAT1, MON1B, MPND, MPO, MSL2, MTF2, MTMR14, MTMR8, MTOR, MUC6, MUL1, MYC, MYCBP2, MYH1, MYL11, MYLIP, MYNN, MYO18A, MYO7A, MYSM1, NAAA, NACC1, NACC2, NAE1, NAF1, NAGA, NAGLU, NAGPA, NAMPT, NAPA, NAPG, NAPSA, NBR1, NCCRP1, NCKAP1, NCSTN, NDFIP1, NDFIP2, NDUFA3, NDUFC2-KCTD14, NEDD4, NEDD4L, NEMF, NEU1, NEU4, NEURL1, NEURL1B, NEURL2, NEURL4, NFE2L2, NFKB1, NFX1, NFXL1, NHLRC1, NKX2-3, NLRC4, NLRC5, NOAZFP, NOS1, NOSIP, NPC1, NPC2, NPLOC4, NPPA, NPRL2, NPRL3, NRG1, NRG2, NRG3, NSD1, NSD2, NSD3, NSF, NSFL1C, NSMCE1, NSMCE2, NSMCE3, NUAK1, NUAK2, NUP62, OBI1, OCA2, OIT3, OPTN, OSTM1, OTUB1, OTUB2, OTUD1, OTUD3, OTUD4, OTUD5, OTUD6A, OTUD6B, OTUD7A, OTULIN, OTULINL, P2RX4, P2RY2, P4HB, PAAF1, PAN2, PARP1, PARP11, PATZ1, PAX2, PCGF1, PCGF3, PCGF5, PCGF6, PCSK9, PCYOX1, PDC, PDGFRB, PDIA3, PDZRN3, PDZRN4, PEA15, PEBP4, PEDS1, PEDS1-UBE2V1, PELI1, PELI2, PELI3, PELP1, PEX10, PEX12, PEX14, PEX2, PEX3, PF4, PGAP6, PHF1, PHF10, PHF11, PHF12, PHF13, PHF14, PHF19, PHF2, PHF20, PHF20L1, PHF21A, PHF21B, PHF23, PHF3, PHF5A, PHF6, PHF7, PHF8, PHLDB2, PHRF1, PI4K2A, PIAS1, PIAS2, PIAS3, PIAS4, PIK3C3, PIK3R4, PIKFYVE, PINK1, PIP4P1, PIP4P2, PJA1, PJA2, PLA2G15, PLA2G4E, PLA2G4F, PLAA, PLB1, PLBD1, PLBD2, PLD1, PLD3, PLEKHF1, PLK3, PLK4, PLOD1, PML, PNCK, PNPLA7, POLH, POLI, POLK, POMP, PON2, PPIL2, PPP1R11, PPP1R15A, PPT1, PPT2, PRCP, PRDX6, PRF1, PRICKLE1, PRICKLE2, PRICKLE3, PRKAA1, PRKAA2, PRKAB1, PRKAR1A, PRKCD, PRKCQ, PRKN, PRPF19, PRPF8, PRSS16, PRTN3, PSAP, PSAPL1, PSEN1, PSEN2, PSMA2, PSMA3, PSMA4, PSMA5, PSMA6, PSMA7, PSMA8, PSMB1, PSMB10, PSMB11, PSMB2, PSMB4, PSMB5, PSMB6, PSMB7, PSMB8, PSMB9, PSMC1, PSMC2, PSMC3, PSMC3IP, PSMC4, PSMC5, PSMC6, PSMD1, PSMD10, PSMD11, PSMD12, PSMD13, PSMD14, PSMD2, PSMD3, PSMD4, PSMD5, PSMD6, PSMD7, PSMD8, PSMD9, PSME1, PSME2, PSME3, PSME4, PSMF1, PSMG1, PSMG2, PSMG3, PSMG4, PTEN, PTGDS, PTK6, RAB11A, RAB14, RAB1A, RAB24, RAB27A, RAB2A, RAB33B, RAB40A, RAB40AL, RAB40B, RAB40C, RAB5A, RAB5C, RAB7A, RAB9A, RAB9B, RABGEF1, RAC1, RAC3, RACK1, RAD18, RAD23A, RAD23B, RAF1, RAG1, RAMP2, RAMP3, RANBP2, RAPSN, RB1, RB1CC1, RBBP6, RBCK1, RBX1, RC3H1, RC3H2, RCBTB1, RCBTB2, RCHY1, RDH14, RELA, REV1, RFFL, RFPL1, RFPL2, RFPL3, RFPL4A, RFPL4AL1, RFPL4B, RFWD3, RGS19, RHBDD1, RHEB, RHOBTB1, RHOBTB2, RHOBTB3, RILP, RING1, RLIM, RMC1, RMND5A, RMND5B, RNASE1, RNASE2, RNASE6, RNASET2, RNF10, RNF103, RNF11, RNF111, RNF112, RNF113A, RNF113B, RNF114, RNF121, RNF122, RNF123, RNF125, RNF126, RNF128, RNF13, RNF130, RNF133, RNF135, RNF138, RNF139, RNF14, RNF141, RNF144A, RNF144B, RNF145, RNF146, RNF148, RNF149, RNF150, RNF151, RNF152, RNF157, RNF166, RNF167, RNF168, RNF169, RNF17, RNF170, RNF175, RNF180, RNF181, RNF182, RNF183, RNF185, RNF186, RNF187, RNF19A, RNF19B, RNF2, RNF20, RNF207, RNF208, RNF212, RNF212B, RNF213, RNF214, RNF215, RNF216, RNF217, RNF220, RNF222, RNF223, RNF224, RNF24, RNF25, RNF26, RNF31, RNF32, RNF34, RNF38, RNF39, RNF4, RNF40, RNF41, RNF43, RNF44, RNF5, RNF6, RNF7, RNF8, RNFT1, RNFT2, ROCK1, RPS27A, RPS6KB1, RPS6KB2, RPTOR, RRAGA, RRAGB, RRAGC, RRAGD, RSF1, RSPRY1, RTEL1, RUBCN, RUBCNL, RUFY1, SAE1, SAMTOR, SAR1A, SARS2, SCAF11, SCARB1, SCARB2, SCEL, SCPEP1, SEM1, SENP2, SERINC2, SERPINA1, SESN2, SF3B3, SFTPB, SFTPD, SGK1, SGK2, SGK3, SGSH, SH3GL2, SH3GLB1, SH3KBP1, SH3RF1, SH3RF2, SH3RF3, SHARPIN, SHKBP1, SHPRH, SIAE, SIAH1, SIAH2, SIDT2, SIK1, SIK2, SIRT1, SIRT2, SKP1, SKP2, SLC11A1, SLC11A2, SLC12A4, SLC15A1, SLC15A3, SLC15A4, SLC17A5, SLC26A11, SLC29A3, SLC2A13, SLC2A8, SLC30A2, SLC31A1, SLC35F6, SLC36A1, SLC37A3, SLC38A9, SLC39A4, SLC44A2, SLC48A1, SLC49A4, SLC66A1, SLX4, SMCR8, SMPD1, SMPD4, SMPDL3A, SMURF1, SMURF2, SNAP23, SNAPIN, SNRK, SNX16, SOCS1, SOCS2, SOCS3, SOCS4, SOCS5, SOCS6, SORT1, SPACA3, SPG11, SPHK1, SPHK2, SPNS1, SPOP, SPOPL, SPPL2A, SPRTN, SPSB1, SPSB2, SPSB3, SPSB4, SQSTM1, SRC, SRGN, ST13, STAM, STAM2, STAMBP, STAMBPL1, STARD3, STARD3NL, STK11, STK11IP, STK33, STK36, STS, STUB1, STX17, STX3, STX7, STX8, STXBP2, SULT1C2, SUMF1, SUPT20H, SYT7, SYTL3, SYTL4, SYVN1, SZT2, TAB2, TAB3, TAX1BP1, TBK1, TCAF1, TCAF2, TCIRG1, TESK2, TFE3, TFEB, THBS1, THOC5, TIAL1, TLR3, TLR7, TLR9, TM9SF1, TMBIM1, TMEM106B, TMEM127, TMEM129, TMEM175, TMEM192, TMEM63A, TMEM74, TMEM9, TMEM92, TMEM97, TMUB1, TMUB2, TNFAIP1, TNFAIP3, TNFRSF25, TNFSF10, TNIP1, TNIP2, TNIP3, TOM1, TOM1L1, TOPORS, TP53, TP53INP2, TP63, TP73, TPCN1, TPCN2, TPP1, TPR, TRAF2, TRAF3, TRAF3IP2, TRAF4, TRAF5, TRAF6, TRAF7, TRAIP, TRIM10, TRIM11, TRIM13, TRIM14, TRIM15, TRIM16, TRIM17, TRIM2, TRIM21, TRIM22, TRIM23, TRIM24, TRIM25, TRIM26, TRIM27, TRIM28, TRIM29, TRIM3, TRIM31, TRIM32, TRIM33, TRIM34, TRIM35, TRIM36, TRIM37, TRIM38, TRIM39, TRIM39-RPP21, TRIM4, TRIM40, TRIM41, TRIM42, TRIM43, TRIM45, TRIM46, TRIM47, TRIM48, TRIM49, TRIM49B, TRIM49C, TRIM5, TRIM50, TRIM51, TRIM52, TRIM54, TRIM55, TRIM56, TRIM58, TRIM59, TRIM6, TRIM6-TRIM34, TRIM60, TRIM61, TRIM62, TRIM63, TRIM64B, TRIM64C, TRIM65, TRIM67, TRIM68, TRIM69, TRIM7, TRIM71, TRIM72, TRIM73, TRIM74, TRIM77, TRIM8, TRIM9, TRIML1, TRIML2, TRIP10, TRIP12, TRPC4AP, TSC1, TSC2, TSG101, TSPAN1, TSPAN8, TTC3, TULP4, TUSC1, TXNDC5, TYR, UBA1, UBA2, UBA3, UBA5, UBA52, UBA6, UBA7, UBAC1, UBAC2, UBAP1, UBAP2, UBE2A, UBE2B, UBE2C, UBE2D1, UBE2D2, UBE2D3, UBE2D4, UBE2E1, UBE2E2, UBE2E3, UBE2F, UBE2G1, UBE2G2, UBE2H, UBE2I, UBE2J1, UBE2J2, UBE2K, UBE2L3, UBE2L6, UBE2M, UBE2N, UBE2O, UBE2Q1, UBE2Q2, UBE2QL1, UBE2R2, UBE2S, UBE2T, UBE2U, UBE2V1, UBE2V2, UBE2W, UBE2Z, UBE3A, UBE3B, UBE3C, UBE3D, UBE4A, UBE4B, UBFD1, UBL3, UBL4A, UBL5, UBLCP1, UBOX5, UBQLN1, UBQLN2, UBR1, UBR2, UBR3, UBR4, UBR5, UBR7, UBTD1, UBTD2, UBXN1, UBXN11, UBXN2A, UBXN2B, UBXN7, UCHL1, UCHL3, UCHL5, UCK2, UEVLD, UFC1, UFD1, UFL1, UHRF2, UIMC1, ULK1, ULK2, ULK3, UNC13D, UNC93B1, UNK, UNKL, USP1, USP10, USP11, USP12, USP13, USP14, USP15, USP16, USP17L10, USP17L11, USP17L13, USP17L15, USP17L17, USP17L18, USP17L19, USP17L2, USP17L20, USP17L21, USP17L29, USP17L5, USP18, USP19, USP2, USP20, USP21, USP22, USP24, USP25, USP26, USP28, USP29, USP3, USP30, USP31, USP32, USP33, USP34, USP35, USP36, USP37, USP38, USP39, USP4, USP40, USP42, USP43, USP44, USP45, USP46, USP47, USP48, USP49, USP5, USP50, USP51, USP53, USP54, USP6, USP7, USP8, USP9X, USP9Y, USPL1, UVRAG, VAMP3, VAMP4, VAMP7, VAMP8, VASN, VCP, VCPIP1, VEGFA, VHL, VMA21, VMA22, VMP1, VPS11, VPS16, VPS18, VPS28, VPS33A, VPS33B, VPS35, VPS36, VPS39, VPS41, VPS4B, VPS8, WDFY3, WDR11, WDR24, WDR41, WDR45, WDR45B, WDR48, WDR59, WDSUB1, WDTC1, WIPI1, WIPI2, WRNIP1, WSB1, WSB2, WWP1, WWP2, XIAP, YOD1, ZBED1, ZBTB1, ZBTB10, ZBTB11, ZBTB12, ZBTB16, ZBTB17, ZBTB18, ZBTB2, ZBTB20, ZBTB21, ZBTB22, ZBTB24, ZBTB25, ZBTB26, ZBTB3, ZBTB32, ZBTB33, ZBTB34, ZBTB35, ZBTB37, ZBTB38, ZBTB39, ZBTB4, ZBTB40, ZBTB41, ZBTB42, ZBTB43, ZBTB44, ZBTB45, ZBTB46, ZBTB47, ZBTB48, ZBTB49, ZBTB5, ZBTB6, ZBTB7A, ZBTB7B, ZBTB7C, ZBTB8A, ZBTB9, ZC3HC1, ZFAND3, ZFAND4, ZFAND5, ZFAND6, ZFP91, ZFPL1, ZFTRAF1, ZFYVE1, ZFYVE19, ZFYVE26, ZMIZ1, ZMIZ2, ZMYND11, ZNF185, ZNF451, ZNF547, ZNF592, ZNF598, ZNRF1, ZNRF2, ZNRF3, ZNRF4, ZRANB1, ZSWIM2, ZUP1
